Paper: PMC10849487
Source: Rummagene, which extracts columns of genes from supplementary tables. Genes are given as human symbols even where the study used another organism, and not in the table's order.

Column: media-1.pdf-1-Sequences_for_quantitative_PCR_primers
Genes (10): CCL2, RELB, GAPDH, RELA, PCNA, CREB5, CSF1, PLK1, CD47, FOXM1
